Paper: PMC13654736
Source: Rummagene, which extracts columns of genes from supplementary tables. Genes are given as human symbols even where the study used another organism, and not in the table's order.

Column: v1.xml-Table_1-Gene
Genes (11): ENPP2 HNF4A HSPA5 NDRG1 HERPUD1 HBA1 WIPI1 ETV4 IDH1 HILPDA SAT1
